Paper: PMC9358009
Gene lists read by software from the paper's tables and supplementary files (Rummagene). Names were converted to human gene symbols, whatever the organism studied; row order is not kept.

Column: fgene-13-931017.nxml--Gene_Symbol
Caption: where four out of the 20 differentially expressed genes (MVK, HSD17B7, SC5D, and HMGCR; **Table 3**)  Up- and down-regulated genes in cholesterol biosynthesis superpathwayTRIT1PGGT1BHSD17B7MVKTM7SF2MVDIDI1CYP51NSDHLHMGCS1FDFT1SC5DLSSDHCR7EBPDHCR24PMVKHMGCRMSMO1ACAT1
Genes (25): PMEL ISLR ACSS2 FMOD STARD4 MVD CAVIN4 FOS IDI1 TM7SF2 RGR HSD17B7 BRINP1 MPZ ADH7 OLAH OLFML2A TGFBI ZFP36 ACAT2 FDPS FGFR3 NEK2 ART3 ENPP2

Column: fgene-13-931017.nxml--Gene_symbol
Genes (16): MVD MSMO1 LSS TM7SF2 HMGCS1 ACAT1 DHCR7 IDI1 DHCR24 FDFT1 CYP51A1 PGGT1B TRIT1 EBP NSDHL PMVK
